Paper: PMC9436899
Source: Rummagene, which extracts columns of genes from supplementary tables. Genes are given as human symbols even where the study used another organism, and not in the table's order.

Column: CPR-55-e13285-s001.xlsx-Sheet1-Gene_name
Caption: proteins were downregulated and the other 40 proteins were upregulated (Figure 2D and Table **S2**)  Table S2  Click here for additional data file
Genes (80): ADGRG1 AIFM3 ALDH1A1 ALG11 ANAPC10 ANXA3 APOC3 ART4 ATR BPTF CA2 CCDC14 CCN1 CD99 CFDP1 CKB DAPK3 DDR2 DIP2C DNAH11 DSP ECT2 EIF5A FBXO2 FOXRED1 FTH1 FTL FXN GEM GGA2 GSTK1 GTF3C4 H1-0 HDAC6 HEMK2 HM13 HMGCS1 KDELR3 KLHL38 KRT18 LUZP1 METTL13 MFGE8 MSI2 MT2A MUC3B NPR3 NXF1 OTUD5 P3H2 PAFAH1B3 PCYT2 PDCD4 PHYH PON2 PPL PREX1 PRXL2A PTX3 QSOX1 RALGAPA1 REEP6 RHBDF2 RIOX1 RSBN1 S100P SASH1 SETD7 SLC2A1 SRA1 TBC1D13 THBS1 TIPIN TM9SF4 TPM4 TYMS VCAN VIL1 VLDLR WDR62
